Paper: PMC13675340
Gene lists read by software from the paper's tables and supplementary files (Rummagene). Names were converted to human gene symbols, whatever the organism studied; row order is not kept.

Column: v1.xml-Table_1-Gene
Genes (5): BSND, COL6A2, FBXL4, FUCA1, GLDC
